Paper: PMC12092673
Source: Rummagene, which extracts columns of genes from supplementary tables. Genes are given as human symbols even where the study used another organism, and not in the table's order.

Column: 42003_2025_8214_MOESM1_ESM.pdf-14-Gene
Genes (10): UBE2G2, UBE2E3, UBE2G1, UBE2D3, UBE2D1, UBE2E2, UBE2C, UBE2B, UBE2E1, UBE2A

Column: 42003_2025_8214_MOESM1_ESM.pdf-15-UBE2H
Genes (13): UBE2Q2, UBE2N, UBE2S, UBE2V2, UBE2K, UBE2J1, UBE2O, UBE2V1, UBE2L3, UBE2Z, UBE2I, UBE2M, UBE2Q1
